Paper: PMC8241726
Gene lists read by software from the paper's tables and supplementary files (Rummagene). Names were converted to human gene symbols, whatever the organism studied; row order is not kept.

Column: ijbsv17p2323.nxml--m
Caption: Table **1**  Roles of m6A regulators in pancreatic cancerWriterMETTL3METTL14WTAPMETTL16EraserALKBH5FTOReaderYTHDF2IGF2BP2IGF2BP1IGF2BP3hnRNPC
Genes (10): ALKBH5 FTO IGF2BP1 IGF2BP2 IGF2BP3 METTL14 METTL16 METTL3 WTAP YTHDF2
